Paper: PMC6398065
Source: Rummagene, which extracts columns of genes from supplementary tables. Genes are given as human symbols even where the study used another organism, and not in the table's order.

Column: BMRI2019-2417612.nxml--Gene
Caption: and three haplotypes in CASP7, CASP8, CASP9, and CASP10. The results are shown in **Table 6**  The haplotype analyses result of CASPs in cases and controlsCASP3CASP4CASP7CASP8CASP9CASP10
Genes (6): CASP10 CASP3 CASP4 CASP7 CASP8 CASP9
